Gene lists read by software from the paper's tables and supplementary files (Rummagene). Names were converted to human gene symbols, whatever the organism studied; row order is not kept.

Genes (11): KRAS ATR CDKN2A ZNF703 MLH1 PIK3CA FGFR2 TOP2A RAF1 TP53 BRAF
Column: oncotarget-09-20617.nxml--Actionable_genes_DGIdb
Caption: Among the 54 genes affected by 73 mutations, as well as KRAS and CDKN**2**  Potentially targetable genes and systemic therapies for genes harboring likely pathogenic mutations that were private to, enriched in or associated with secondary LOH events in the brain lesions, and the genes affected by CNAs private to the brain lesionsATRCase 14 (E1878Q)*BRAFCDKN2AFGFR2KRASMLH1PIK3CAIndex case (K111T)**RAF1TOP2ATP53Case 2 (R248W)*Case 12 (H214R)**Case 14 (Q331*)***ZNF703

Paper: PMC5945519
